Paper: PMC11534377
Source: Rummagene, which extracts columns of genes from supplementary tables. Genes are given as human symbols even where the study used another organism, and not in the table's order.

Column: cm-97-488.nxml-Table_IV-Gene
Genes (10): BCL3, FOXO3, GATA3, ID2, ID4, IL1B, PIM1, SMAD7, STAT3, TBX21
